Paper: PMC3088719
Gene lists read by software from the paper's tables and supplementary files (Rummagene). Names were converted to human gene symbols, whatever the organism studied; row order is not kept.

Column: pgen.1002043.s013.doc-0-Gene
Caption: products from the first strand-complementary DNA synthesis (TaKaRa) were amplified with primers given in **Table S5**  Primers for analyzing expression of annotated genes in the refined interval using RT-PCR and real-time PCR.(DOC)  Click here for additional data file
Genes (10): ANKS1A, BLTP3A, DEF6, FANCE, PPARD, SCUBE3, SNRPC, TAF11, TCP11, ZNF76
